Source: Rummagene, which extracts columns of genes from supplementary tables. Genes are given as human symbols even where the study used another organism, and not in the table's order.

Genes (127): ACER1, ACTA1, ADAMTS2, ADAMTSL2, ADORA1, ADRA2A, ALAS2, AQP1, ARHGAP42, ATP1B2, BAALC, BCAM, CACNA1F, CARD10, CASKIN2, CD1B, CDS1, CFAP161, CMKLR2, COL10A1, COMMD6, CRACD, DCAF12, DES, DGKK, EEF1A2, EGR1, EGR2, ELL3, ESPN, EZHIP, FAM178B, FAM20A, GAGE10, GMPR, GNG3, GOLGA8H, GRTP1, HBA1, ID1, IFIT1B, IFNE, IGF2, IL27, IL40, ITGB3, JCAD, KIF18B, KLC3, KNDC1, LCNL1, LHFPL1, LINGO4, LOXL1, M1AP, MAFA, MECOM, MMP15, MMP19, MMRN2, MPL, OBSL1, OCA2, OR2W3, OSBP2, OTOF, P2RY6, P3H2, PACSIN1, PALM, PBX1, PCSK1N, PCYT1B, PDPK1, PEAR1, PLCB4, PLOD2, PLXNB3, POTEF, PPEF2, PRSS21, PTGFR, PTPRN, RAP1GAP, RCVRN, RGS17, RNF152, RPL23, RPL26, RPL31, RPL34, RPL3L, RSPH10B2, RTN4RL1, RUNDC3A, SAG, SAMD14, SCGB1C1, SEMA3D, SETSIP, SHC3, SLC25A27, SLC2A12, SLC4A1, SLC6A8, SLC8A3, SLCO2A1, SMIM10, SNX7, SPTB, SSC5D, TAC3, TENT5C, TF, THBS1, TMEM132B, TMEM171, TNS1, TOMM7, TP53TG3D, TRARG1, TRIM40, TRIM58, TRMT9B, TSPO2, TUBB2A, XIRP2
Column: media-1.xlsx-SuppTable01-hgnc_symbol; 91912-2020.07.31.20161687-1.xlsx-SuppTable01-hgnc_symbol
Caption: 4, 337 of which showed more than 1 unit of log2 fold change (FC) (**Supplementary Table 1**)

Paper: PMC7654921
